Gene lists read by software from the paper's tables and supplementary files (Rummagene). Names were converted to human gene symbols, whatever the organism studied; row order is not kept.

Genes (7): ACTB, ALB, NLK, SDHA, TUBA1C, TUBB, VIM
Column: IUPS_124_1623351.nxml--Gene; IUPS_A_1623351_SM1963.xlsx-Sheet1-GENE
Caption: 10 proteins, 3 and 7 proteins showed up-regulated and down-regulated expression, respectively (Figure 7). **Table 2**  Protein spots collected from two-dimensional gels in MDA-MB-231 cell line transfected with the plasmid construct in comparison with the control (empty vector) after 72 hSDHATUBA1CALBNLKVIMACTBTUBB

Paper: PMC6758695
